Gene lists read by software from the paper's tables and supplementary files (Rummagene). Names were converted to human gene symbols, whatever the organism studied; row order is not kept.

Genes (20): CCNL1, CPVL, ZNF669, CTSO, GATM, SLC19A2, MKNK2, MGAT4C, PTGS1, FKBP5, GADD45B, ZNF423, C1GALT1C1, TM6SF1, SLC9D1, FOSL2, USP46, MTHFD2, TIPARP, ZFP36
Column: bonejointres-07-298.nxml--Symbol
Caption: including 604 up-regulated and 481 down-regulated DEGs. The top 20 DEGs are shown in **Table III**  Top 20 differentially expressed genes in osteoarthritisGADD45BTMCO3PTGS1TM6SF1FOSL2CCNL1SLC19A2USP46FKBP5CTSOMGAT4CC1GALT1C1MTHFD2ZNF669TIPARPZFP36GATMZNF423MKNK2CPVL

Paper: PMC5987685
